Paper: PMC6867973
Source: Rummagene, which extracts columns of genes from supplementary tables. Genes are given as human symbols even where the study used another organism, and not in the table's order.

Column: Table_2.DOCX-0-Large_Luteal_Cells
Caption: and degrees of freedom are provided in result summary tables (Table 2, Tables S1, **S2**)  Relative mRNA abundance of genes in large luteal cell cultures (days 1–3 and 3–5) compared to freshly isolated cells (day 0). Results presented as mean values ± standard deviation. P-values indicate the result of Kruskal-Wallis test for normalized data, Chi squared—refers to test statistics and df indicates degrees of freedom. Small letters indicate significant differences between groups, based on pairwise comparison Wilcoxon rank sum test. *Indicates that significant differences between groups have the same pattern with expression on day 0 being different from all others days  Click here for additional data file
Genes (10): SOD1 PTGS2 PRLR GPX4 FSHR LHCGR PTGFR HSD3B1 CYP11A1 PTGER2

Column: fendo-10-00724.nxml--Gene
Caption: (GPX4), and superoxide dismutase 1 (SOD1) (see GenBank accession numbers for all genes in **Table 1**)  Sequence of primers used in real-time PCR and for sequence analysisbetaActinGLSTBPCYP11A1HSD3B1PTGS2/ COX2PGES/ PTGESPTGER2PTGFRLHCGRPRLRFSHRGPX4SOD1
Genes (11): PRLR HSD3B1 PTGFR GLS FSHR SOD1 LHCGR CYP11A1 TBP PTGER2 GPX4

Column: Table_1.DOCX-0-Small_Luteal_Cells
Caption: test statistics and degrees of freedom are provided in result summary tables (Table 2, **Tables S1**)  Relative mRNA abundance of genes in small luteal cell cultures (days 1–3 and 3–5) compared to freshly isolated cells (day 0). Results presented as mean values ± standard deviation. P-values indicate the result of Kruskal-Wallis test for normalized data, Chi squared—refers to test statistics and df indicates degrees of freedom. Small letters indicate significant differences between groups, based on pairwise comparison Wilcoxon rank sum test. *Indicates that significant differences between groups have the same pattern with expression on day 0 being different from all others days  Click here for additional data file
Genes (9): FSHR PTGER2 CYP11A1 PRLR LHCGR PTGFR SOD1 HSD3B1 GPX4
